Paper: PMC13595150
Source: Rummagene, which extracts columns of genes from supplementary tables. Genes are given as human symbols even where the study used another organism, and not in the table's order.

Column: mmc1.docx-1-Genes
Genes (12): CD86, FGF2, GAPDH, HIF1A, IL10, IL4, KDR, MRC1, PECAM1, TNF, VEGFA, VWF
